Source: Rummagene, which extracts columns of genes from supplementary tables. Genes are given as human symbols even where the study used another organism, and not in the table's order.

Genes (159): LACTB2, CD9, TSC22D3, OGFOD1, CHGB, LGALS9, POFUT1, SLC9A2, CALB2, TXNDC15, PCSK1N, DDRGK1, HMGN3, RHOT2, DOCK8, ACSF2, MVD, GPKOW, MASP1, APBB1IP, APOE, PFKFB4, PSAP, EIF4A1, STX12, OCLN, ITIH1, SCAF11, ADIPOQ, CEND1, SCG5, ISG15, ASXL1, NCALD, CYB5B, IGFALS, PTPRC, PALD1, SORBS1, SLC10A4, CYCS, PEX14, CALB1, HPCAL1, ALOX5, CALU, DTNB, ATP5IF1, PFDN6, PIGW, PRDX4, TTC19, CPLX2, COX6C, BCCIP, RIGI, GOLT1B, BAX, ITIH2, ERH, NDUFA11, PGRMC1, CNPY2, CDK16, CTSA, SETD5, BRPF1, LHX9, CUTA, ARPP21, CHGA, STRADB, RANBP1, ECH1, STMN1, NDUFB8, NPY, PMCH, STAT1, OSGEP, IMMT, TMEM130, COX7C, UBASH3A, MT-ND4, DBI, PEA15, RDX, PCOLCE, PTGES, CEP95, PTMA, NIT1, TPM3, CDS1, NFATC2, GOLGA1, S100A14, INPP4B, PLCD4, NADK, PNMT, ENTPD6, L1TD1, CMTM5, FUBP3, FTL, RBM20, PDE4A, APOA1, CDO1, STAU1, OXT, TOP3B, SFXN1, CHMP5, UAP1L1, LRRFIP2, HMGN2, PKD2, AFMID, HOOK2, FTH1, FAM162A, TPM2, ATG101, FRK, ABL2, YEATS2, PPEF2, ABCC8, PDYN, PSME1, TBC1D22B, NUCB2, DNMT1, EP300, HNF1A, DNAJB12, ALOX5AP, ADCY2, SERGEF, RPLP2, DPY30, S100A13, CERT1, FAIM2, EDAR, BSCL2, EIF4G1, RNF185, PCP4, SNAP23, GABARAPL1, DNAJC5B, TPM1, TPM4, SMAP1, PCK2
Column: pone.0296903.s004.xlsx-Proteins-Gene_Symbol

Genes (57): AK5, ACTC1, NPY2R, GAL, ADSL, VCL, NPY1R, SH2B2, GMPS, DCK, TNNT1, CBL, TSPAN16, ADK, AK9, PNP, AFDN, AMPD2, HPRT1, AMPD1, TMOD1, NPY5R, SORBS1, ATIC, ITPA, SST, TPM3, TPM2, NPY, FOXO1, RAPGEF1, GUK1, GMPR, INSR, APRT, MYH3, AGRP, AK8, TNNT2, GHRL, GDA, ACTN2, FLOT1, AMPD3, TNNI1, TNNI3, TNNI2, MYH6, TNNC1, LEP, AK3, GPR83, AK2, AK4, TPM4, POMC, TPM1
Column: pone.0296903.s005.xlsx-string_interactions-node1; pone.0296903.s005.xlsx-string_interactions-node2

Genes (76): BCL2L1, TP53, SORBS1, POLB, LRRK2, NEFL, SRC, DLGAP1, CDK2, DAXX, TUBA1B, PPP1R9B, TUBB, NPY, CASP3, RPA1, TP53BP2, PSEN1, HSPA4, H3-3A, CBL, UBE3A, PTEN, SLC6A3, GSK3B, CCNG1, AURKA, HDAC1, PRKN, NCSTN, DDX5, KAT5, MFN2, S100A4, ATM, USP7, CDC25C, BARD1, WRN, TPM4, GFAP, TPM1, PCP4, CHEK2, SNCAIP, SFN, COPS5, MDM2, DLG4, MDM4, NPM1, XIAP, HSP90AA1, TH, SNCA, SP1, CREBBP, SIRT1, ATR, GRIN1, UBE2I, NDN, SORL1, MAPT, ERBB4, EP300, APBA1, TPM2, APRT, TPM3, RCHY1, APP, XRCC1, GAP43, BACE1, SYP
Column: pone.0296903.s006.xlsx-string_interactions-node1; pone.0296903.s006.xlsx-string_interactions-node2

Genes (286): ABCC8, BCAP31, LHX9, CYGB, CAMK2N1, AZGP1, SPHK2, MXRA7, PEX14, FNDC10, NDUFS8, SNAP23, ORC2, CEND1, CPLX1, TMEM109, TBC1D22B, CYTL1, ALOX5, PRKN, DNAJB12, OCLN, HMGN3, ZRANB2, ASXL1, ADCY2, EIF4G1, TMEM160, CALB2, CALM1, PTPN20, VAMP2, NADK, HPCAL1, AIDA, FRK, LGALS9, NDUFA11, DDRGK1, STRADB, UBAC1, TENM1, OXT, GORAB, S100A14, CTSA, ADIPOQ, BRK1, ARPP21, MLIP, TPM1, YEATS2, POFUT1, SERGEF, GCAT, RNF26, CCDC178, MEPE, PKD2, WIPF3, MVD, SARM1, BSCL2, TPM2, ACSF2, BRPF1, STAU1, SMAP1, BAX, CERT1, SLC60A2, UAP1L1, DBI, CHMP5, AKAP7, MT3, DTNB, FAIM2, APOA1, HMGN2, MYO10, FAM162A, FAM241B, PCDHAC2, NCS1, UBASH3A, PCSK1N, GPKOW, HMGN1, NPY, MKX, OGFOD1, EIF4A1, BHLHE22, INPP4B, L1TD1, FTL, LRFN5, COL12A1, ISG15, TPM4, PANK4, FARS2, TMPRSS6, HMGN4, PIP4K2C, VTI1A, NIT1, TBCA, PIN4, IGFALS, PFDN6, SETD5, ENSA, RARA, VAMP1, EP300, CCDC124, NDUFB8, PMCH, PCK2, ENTPD6, TMEM130, ABL2, NTMT1, AFMID, NUDT19, SPSB3, EMC6, CDS1, CHMP4B, APOE, PDE4A, CNPY2, CPLX2, ERI2, TPM3, SORBS1, PPP1R1B, TOMM5, PLCD4, TMEM100, APBB1IP, CHGA, CALU, RDX, PTGES, BRI3BP, RMND1, CDK16, GALNS, CETN2, PPEF2, GUK1, HOOK2, COX6C, PALD1, MPST, NRGN, ATP5PF, S100A13, SLC9A2, MTIF3, IDNK, C8G, LACTB2, AKR1E2, GOLT1B, PDCD5, RNF185, GFPT2, SLC10A4, ATP11B, MT-ND4, DNAJC5B, TMSB4X, SGIP1, HS1BP3, HNF1A, PCP4, CD9, LUC7L2, TXNDC15, MASP1, SKP1, RANBP1, PTMA, SNAP25, NUDT15, SNW1, DPY30, PTPRC, LAIR1, ECH1, DOCK8, CYCS, NDUFB4, ATG101, PFKFB4, PCOLCE, GNG2, PGRMC1, PEA15, NCALD, MGAM, RHOT2, GOLGA1, ADIRF, EDAR, TOP3B, PIGW, DNMT1, GABARAPL1, SIN3A, MYL6, NFATC2, STAT1, STMN1, CDO1, SFXN1, CCDC43, CMTM5, LRRFIP2, FAM107B, HERC6, PTMS, BCCIP, SNAP29, PDYN, PRDX4, ERH, NUBPL, ANP32A, CEP95, CYB5B, TTC19, CHGB, FTH1, COQ4, FXYD7, STX7, MYH11, PARG, ZNF583, TMEM63C, NUCB2, NFASC, CUTA, UNC119, PSAP, ARPP19, SVIP, COX7C, SCG5, TMEM165, RNF148, FUBP3, COL25A1, MINDY1, NEDD8, ITIH2, PNMT, ACTN4, EFHD1, RPLP2, OCIAD1, RPS27A, FXYD6, ARHGAP45, IMMT, ALOX5AP, LRRN1, ITIH1, STX12, CALB1, SGTB, OSGEP, TMEM67, GCDH, RBM20, SZRD1, TSC22D3, RIGI, SCAF11, PSME1, APRT
Column: pone.0296903.s007.xlsx-Gene_List-OFFICIAL_GENE_SYMBOL

Paper: PMC10906861
